Paper: PMC8200745
Gene lists read by software from the paper's tables and supplementary files (Rummagene). Names were converted to human gene symbols, whatever the organism studied; row order is not kept.

Column: JAH3-10-e017731-s001.xlsx-Supplemental_Table_S4a-Gene
Caption: Click here for additional data file
Genes (35): ABCC9, ACTC1, ACTN2, ANKRD1, BAG3, CAV3, CRYAB, CSRP3, DES, EMD, LAMP2, LDB3, LMNA, MYBPC3, MYH6, MYH7, MYL2, MYL3, MYPN, NEBL, NEXN, PRKAG2, RBM20, SCN5A, SCO2, SGCD, SURF1, TCAP, TNNC1, TNNI3, TNNT2, TPM1, TTN, TTR, VCL

Column: JAH3-10-e017731-s001.xlsx-Supplemental_Table_S4b-Gene1
Caption: Click here for additional data file
Genes (27): ACTC1, ACTN2, CRYAB, DES, EMD, LAMP2, LDB3, LMNA, MYBPC3, MYH6, MYH7, MYL2, MYPN, NEBL, NEXN, PRKAG2, RBM20, SCN5A, SGCD, SURF1, TCAP, TNNC1, TNNI3, TNNT2, TPM1, TTN, TTR

Column: JAH3-10-e017731-s001.xlsx-Supplemental_Table_S4b-Gene2
Caption: Click here for additional data file
Genes (23): ACTC1, ACTN2, ANKRD1, BAG3, DES, LAMP2, LDB3, LMNA, MYBPC3, MYH6, MYH7, MYL2, MYL3, MYPN, NEBL, PRKAG2, RBM20, SCO2, TNNI3, TNNT2, TPM1, TTR, VCL

Column: JAH3-10-e017731-s001.xlsx-Supplemental_Table_S4b-Gene3
Caption: Click here for additional data file
Genes (11): ACTC1, BAG3, MYH6, MYH7, MYL3, NEBL, PRKAG2, SCN5A, SCO2, TNNI3, TPM1

Column: JAH3-10-e017731-s001.xlsx-Supplemental_Table_S4b-Gene4
Caption: Click here for additional data file
Genes (5): MYH6, RBM20, SCO2, SURF1, TPM1

Column: JAH3-10-e017731-s001.xlsx-Supplemental_Table_S4c-Gene1
Caption: Click here for additional data file
Genes (12): CRYAB, DES, LMNA, MYBPC3, MYH7, PRKAG2, RBM20, TNNI3, TNNT2, TPM1, TTN, TTR
